Paper: PMC9286715
Source: Rummagene, which extracts columns of genes from supplementary tables. Genes are given as human symbols even where the study used another organism, and not in the table's order.

Column: PSP4-11-822.nxml--Scenario
Caption: accuracy of DDIs across all of the CYP enzymes investigated is indicated in Figure **2**  Precision (AFE) and bias (AAFE) of the DDI predictions for the different interaction matrices evaluatedAFE (bias)Competitive inhibitorsMBI inhibitorsCYP1A2CYP2C8CYP2C9CYP2C19CYP2D6CYP3A4
Genes (6): CYP2D6, CYP1A2, CYP2C8, CYP3A4, CYP2C9, CYP2C19

Column: PSP4-11-822-s002.docx-0-Unnamed_1
Caption: all CYP enzymes, there were 24 inhibitors available for qualification of the platform (Table **S2**)  Table S2  Click here for additional data file
Genes (7): CYP2C19, CYP2C8, CYP3A4, CYP3A5, CYP2D6, CYP2C9, CYP1A2
